Paper: PMC6277618
Gene lists read by software from the paper's tables and supplementary files (Rummagene). Names were converted to human gene symbols, whatever the organism studied; row order is not kept.

Column: jcav09p4128.nxml--Spot_1
Caption: novel and powerful tool for gaining insight into the basis of specific protein-protein interactions **2**  The sequence of peptide arrays for PAG1E5E6E7E8E9E10F1F2F3F4F5F6F7F8F9F10G1G2G3G4G5G6
Genes (13): ACKR2 C12orf57 C3 C4A C5 C6 C7 C9 CENPX DIO2 DIO3 MAB21L3 UBA7

Column: jcav09p4128.nxml--Spot_2
Caption: novel and powerful tool for gaining insight into the basis of specific protein-protein interactions **2**  The sequence of peptide arrays for PAG1E5E6E7E8E9E10F1F2F3F4F5F6F7F8F9F10G1G2G3G4G5G6
Genes (14): ARHGEF15 ATP5PF BAG6 C6orf47 CLIC1 F10 F2 F3 F5 F7 F8 F9 GPANK1 PRB3
